Source: Rummagene, which extracts columns of genes from supplementary tables. Genes are given as human symbols even where the study used another organism, and not in the table's order.

Genes (9): CYP2C19, CYP2C9, CYP3A4, SULT1A1, SULT1A2, UGT1A4, UGT2B15, UGT2B17, UGT2B7
Column: jpm-11-00201.nxml--Gene
Caption: reduced activity alleles have lower concentrations of active tamoxifen metabolites including endoxifen and 4OHtam (**Table 4**)  Non-CYP2D6 Enzymes associated with tamoxifen, endoxifen, or other metabolitesCYP2C9*2 and *3*1–*11CYP2C19*2, *3, *17CYP3A4*22SULT1A1SULT1A2UGT1A4Leu48ValUGT2B7*2 (His268Tyr)UGT2B15UGT2B17

Paper: PMC8000933
